Source: Rummagene, which extracts columns of genes from supplementary tables. Genes are given as human symbols even where the study used another organism, and not in the table's order.

Genes (196): EMP2, JAZF1, CBX5, CPPED1, PALD1, LRP8, MAP3K1, PPFIBP1, H2AX, GALNT3, HNRNPA0, LAMC1, CSGALNACT1, SCAI, IL13RA1, PLEKHA1, MSH6, GABARAPL1, CEBPD, SCARB1, GPM6B, FGL2, EHD1, RAD51, ETS1, ERN1, PLXNC1, BCL2L11, GJC1, ARHGAP29, CRIM1, FOSL2, MSI2, RUNX2, DBN1, KLF5, PTPRJ, MYBL1, LITAF, ENTPD1, BCL7A, GKAP1, NAMPT, DPY19L4, AHR, BMAL1, BCL6, ANKRD50, PXN, PTPN4, RHD, ATXN1, MLXIP, MEF2C, PELI1, EPHA7, MAP3K8, KAT2B, RBM47, LMNB2, FNDC3B, RAB11FIP1, IGF1R, OSBPL10, LEPROTL1, HEG1, CREG1, ELL2, CEP55, EFNB2, MLLT3, PSAP, RHOQ, KANK2, NR3C1, MXI1, MIMS2, ERG, AGPAT5, PSD3, MGLL, PMAIP1, PLXDC2, ACVR2B, DHFR, CHEK1, EEIG1, DNMT3A, PHLPP1, QKI, SCD, ABLIM1, MAP2K6, S1PR1, PARP8, RAB34, GLIPR1, HERPUD1, CHD9, RORA, RASD1, CEBPB, MTARC1, RAI14, SCARF1, RNASEH2B, ID2, PRKCE, MYB, KLF4, FOS, ENAH, COL5A1, PPP2R2C, CBX7, CAPRIN2, MXD1, NEURL1B, ITK, H2BC5, CSRP2, FMNL2, KCTD3, FAS, KDM5B, CPEB2, NRN1, IGF2BP3, GCLC, PIP4K2C, BIRC3, KDSR, KIAA0513, AHDC1, SAT1, PROM1, NOTCH2, KCNE3, FGD4, PTPN14, EPB41L2, PHACTR2, MIER3, SEL1L3, CPEB4, ITGA9, NDFIP1, MCL1, MAFB, MTX3, KIF21B, KPNB1, MTSS1, CCN2, KCNK12, LGALSL, APLP2, ATP2B1, IER3, CBX2, CD84, JUNB, ETS2, SCML2, DSG2, EML4, CKAP4, ACSL1, PEG10, NR4A2, CORO1C, PDE4D, KLF9, GYG1, CD44, DLG5, RGL1, BTBD3, EZH2, GCH1, RUNX3, KCTD12, CTSA, NLRP3, ASAP2, MARCKS, PDLIM5, DUSP2, CEP41, MYLK, B4GALT5, EFNA1, RAB27A, CDK6, CREBL2, PCDH9
Column: OncolRes-30-27904-s002.xlsx-Sheet1-Unnamed_1
Caption: List of interactions between mRNA-miRNA-lncRNA

Paper: PMC10208050
